Paper: PMC9652887
Source: Rummagene, which extracts columns of genes from supplementary tables. Genes are given as human symbols even where the study used another organism, and not in the table's order.

Column: 12887_2022_Article_3721.nxml--Gene_name
Caption: and |log2FCΙ|> 2, 236 differentially expressed genes were screened, including 225 upregulated genes and **1**  Up regulation of DEG(TOP10)CLRN3MTTPALDOBANXA13OTCAPOA4FABP2PRSS8AADACVIL1
Genes (10): AADAC, ALDOB, ANXA13, APOA4, CLRN3, FABP2, MTTP, OTC, PRSS8, VIL1
